Gene lists read by software from the paper's tables and supplementary files (Rummagene). Names were converted to human gene symbols, whatever the organism studied; row order is not kept.

Genes (9): SOX1, RYR2, RPL7, CDKAL1, KIF2A, FMNL2, DACH1, RSPO4, ARL6IP6
Column: 505.nxml--Unnamed_13

Paper: PMC3276159
